Source: Rummagene, which extracts columns of genes from supplementary tables. Genes are given as human symbols even where the study used another organism, and not in the table's order.

Genes (948): A2M, AASDH, ABCA5, ABCA6, ABCA8, ABCC4, ABCC9, ABI3BP, ABL2, ABLIM1, ABTB3, ACADM, ACAN, ACBD5, ACOT13, ACSL1, ACSS3, ACTA2, ACTG2, ADAM19, ADAM22, ADAMTS4, ADAP2, ADCY2, ADCY4, ADCY6, ADD3, ADGRD1, ADGRF5, ADGRG2, ADH5, ADPRM, AFAP1L2, AGL, AGO2, AGRN, AHNAK2, AHR, AJAP1, AKAP9, ALDH1A1, ALDH1A2, ALDH1A3, ALG5, ALG6, ALG8, AMOT, ANGPT2, ANGPTL1, ANGPTL2, ANKFN1, ANKH, ANKRA2, ANKRD26, ANO4, ANOS1, ANXA4, ANXA7, AOC3, APBB2, APOD, APOOL, ARHGAP11A, ARHGAP12, ARHGAP20, ARHGAP21, ARHGAP24, ARHGAP26, ARHGAP28, ARHGAP32, ARHGAP42, ARHGAP5, ARHGDIA, ARHGDIB, ARHGEF17, ARHGEF3, ARHGEF7, ARL6IP5, ARMC1, ARMH4, ARSJ, ARV1, ASF1A, ASPA, ASS1, ATL1, ATP1B2, ATP8A2, ATP8B1, B4GALT6, BATF3, BBS10, BCAM, BCHE, BEND6, BGN, BHLHE41, BHMT2, BIRC2, BMP8A, BNC2, BNIP3, BTBD8, C10orf88, C17orf75, C1QTNF7, C1R, C1S, C1orf198, C1orf21, C3orf70, C5, C7, CA4, CABCOCO1, CACHD1, CACNA1C, CACYBP, CALB2, CALCOCO2, CARD16, CARF, CARMIL1, CASP8AP2, CAT, CAV1, CBLN2, CCDC170, CCDC3, CCDC30, CCDC66, CCDC90B, CCND1, CCND2, CCNG1, CD24, CD9, CDCA7, CDH2, CDH6, CDIN1, CDKN1A, CDO1, CELF2, CENPQ, CEP120, CEP126, CEP15, CEP162, CEP19, CEP192, CEP78, CEPT1, CETN3, CFAP418, CFAP68, CFI, CGNL1, CHMP2B, CHPT1, CHSY3, CILP, CKAP2, CLEC2B, CLIC2, CLIP4, CLMP, CLSTN2, CLXN, CMBL, CNNM2, CNTLN, CNTN1, COA6, COBLL1, COG5, COG6, COL21A1, COL4A1, COL4A2, COL6A6, COPZ2, COX16, COX4I2, COXFA4L2, CPE, CPED1, CPPED1, CPSF3, CRABP2, CREB3L1, CRIP1, CRIP2, CSPG4, CTBS, CTSK, CXCL12, CXCL2, CXCL8, CYGB, CYP1B1, CYP2J2, CYP4X1, CYSLTR2, CYSTM1, CYTH3, CYYR1, DAB2, DCLK1, DCLK2, DCLK3, DCN, DCPH1, DDA1, DDX60, DDX60L, DENND5B, DERA, DGKE, DHRS3, DHRS7, DHX37, DHX57, DIO2, DIS3L, DIXDC1, DKK1, DLC1, DLGAP5, DLX5, DMGDH, DNAAF11, DNAAF2, DNAH14, DNAI3, DOCK10, DPH5, DPH6, DPM1, DPP6, DPT, DPY19L4, DPYD, DRAM1, DRC11, DSEL, DTWD1, DTX4, DUSP14, DYNC2H1, DYNC2LI1, DZIP3, EBF1, ECE1, EDIL3, EDN3, EEF1AKMT1, EFCAB7, EFEMP1, EFHC1, EFHC2, EFNA5, EGFL6, EGFLAM, EHBP1, EIF1B, EIF2AK1, EIF4A2, EIF5AL1, ELMOD2, ELOVL2, EMC2, EMC3, ENKUR, ENPP1, ENPP2, EPAS1, EPB41L3, EPHX2, EPRS1, EPS8, ERGIC2, ERMARD, ERMP1, ESAM, ESCO1, ESF1, ETAA1, ETS1, ETV5, EXOSC9, F13A1, F3, FAH, FAM111B, FAM114A1, FAM135A, FAM149B1, FAM177A1, FAM229B, FANCM, FAT1, FAT4, FAXDC2, FBN1, FBN2, FERRY3, FGF10, FGF7, FGF9, FIG4, FILIP1, FIP1L1, FLRT2, FLT1, FMOD, FNDC1, FOXK2, FOXS1, FREM1, FRK, FRMD3, FRMD4A, FRMD4B, FRRS1, FRY, FRZB, FUCA2, FZD3, GAB1, GABRA3, GALC, GALNT17, GARNL3, GASK1B, GCC2, GET3, GGH, GHR, GIMAP2, GJA1, GJA4, GJA5, GJC1, GKAP1, GLT8D1, GLT8D2, GMFG, GNAO1, GNG11, GNG12, GNPDA1, GNPDA2, GOLGA5, GOLPH3L, GPNMB, GPX7, GPX8, GREB1, GREB1L, GRIN3A, GSDME, GSKIP, GSTM5, GUCY1A1, GUCY1A2, GUCY1B1, GXYLT2, H2BC12, H3C11, H4C2, HAS2, HAUS1, HCN1, HEBP1, HEBP2, HECW1, HEY1, HEY2, HEYL, HGF, HHIP, HIBCH, HIP1, HLA-B, HLA-F, HLA-G, HLF, HLTF, HMMR, HPF1, HPGD, HPS3, HPSE2, HRC, HSD17B11, HSD17B8, HTR1F, HTR2B, ICA1L, IFT25, IFT38, IFT80, IFT88, IGBP1, IGF1, IGFBP7, IGIP, IK, IL13RA1, IL13RA2, IL15, IL17RB, IL33, IL6R, IRAG1, IRAK1BP1, ISYNA1, ITGA3, ITGA6, ITGA7, ITGA9, ITGB8, ITGBL1, ITPR2, JAG1, JAK2, JAM2, JAZF1, JHY, JKAMP, JTB, KATNA1, KCNE4, KCNIP1, KCNIP4, KCNJ8, KCNK1, KCNK17, KCNMA1, KDELR3, KIAA0040, KIAA1143, KIAA1210, KIF11, KIF15, KIF21A, KIFBP, KITLG, KL, KLF4, KLHDC1, KLHDC10, KLHDC2, KLHL13, KRCC1, KRT19, LAMA4, LBH, LCMT1, LCP1, LDB2, LGALSL, LGI2, LGMN, LHFPL3, LIMCH1, LMBRD1, LONRF2, LOX, LPL, LRIF1, LRIG3, LRRC17, LRRC32, LRRC4C, LRRC8B, LRRCC1, LRRK2, LRRTM4, LSAMP, LURAP1L, LYPLAL1, LYRM7, LYSMD3, LYVE1, MAFG, MAGT1, MAMDC2, MANEA, MAOB, MAP3K7CL, MASP1, MATN2, MBNL2, MBOAT2, MCAM, MCCC1, MCM9, MCOLN2, MCOLN3, MCUR1, MDH1, ME1, MED7, MEF2C, METTL24, MFAP4, MGST2, MIA3, MICAL2, MICU2, MINDY3, MINPP1, MITF, MLF1, MMADHC, MME, MMP10, MMP16, MMP3, MMUT, MNS1, MORN2, MOXD1, MPP1, MPRIP, MRPL1, MRPL35, MSC, MSRB2, MT2A, MTERF1, MTHFS, MTUS1, MYH11, MYH9, MYL9, MYLK, MYO1B, MYO1D, MYOM2, N4BP2L2, NAALAD2, NABP1, NAP1L3, NAPEPLD, NDC80, NDNF, NDRG2, NEDD9, NEK11, NFASC, NFATC2, NFIB, NGF, NHLRC2, NID2, NIPAL2, NLGN1, NLGN4X, NME5, NOL8, NOP53, NOTCH1, NOTCH3, NPC2, NPR2, NPY1R, NR2C1, NR4A1, NR4A2, NRCAM, NRIP2, NRK, NRXN3, NT5DC2, NT5E, NTPCR, NTRK2, NUCB2, NUDT11, NUFIP1, NUP37, NUPR1, OARD1, OAZ2, OGN, OLFM2, OLFML2A, OLFML2B, OMD, OR51E1, OR51E2, ORC3, ORC5, OSR2, OXGR1, P2RY14, P4HA2, PACRG, PAGE4, PALM2AKAP2, PALMD, PBK, PCDH1, PCDH19, PCDH20, PCDHB10, PCDHB12, PCDHB14, PCDHB16, PCDHB4, PCDHB5, PCSK5, PDE1A, PDE3A, PDE3B, PDE7B, PDGFC, PDGFD, PDGFRA, PDGFRB, PDGFRL, PDLIM5, PDPN, PEAK1, PELI1, PEX3, PFKFB3, PFN2, PGR, PGRMC1, PHF3, PI15, PIAS1, PID1, PIH1D2, PIK3R1, PIP4K2A, PIP5K1B, PITPNC1, PKD1L2, PKIG, PKP2, PLA2R1, PLAAT3, PLAAT4, PLBD1, PLCL1, PLCL2, PLCXD3, PLEKHA5, PLEKHG2, PLEKHH2, PLGRKT, PLPPR5, PLSCR4, PLXDC1, POGLUT3, POLB, POLR1F, POPDC1, POSTN, POT1, PPFIBP2, PPIL6, PPIP5K2, PPP1R14A, PPP1R3C, PPP2R3A, PPT1, PPWD1, PRDX4, PRICKLE1, PRICKLE2, PRKCQ, PRKG1, PRLR, PRNP, PRPS2, PRTFDC1, PRTG, PRXL2A, PSD3, PTCH1, PTP4A3, PTPN13, PTPRK, PUS7L, PWWP3B, QPCT, QSER1, RAB11FIP2, RAB32, RAD50, RAMP2, RARS2, RASGEF1B, RASL11A, RASSF2, RASSF8, RBIS, RBM14, RBMX2, RBP7, RBPMS2, RECK, REEP3, REN, REPS2, RERG, RESF1, RETREG1, REV3L, RFTN2, RGCC, RGL3, RGS10, RGS16, RGS22, RGS4, RGS5, RGS7, RHOT1, RHOU, RIDA, RNF130, RNF152, RNF170, RNF20, ROBO2, RORB, RPF1, RPGRIP1L, RRAD, RRAGB, RSPO3, RTCA, RUNX1, RWDD3, S100A3, S100A6, SAMD3, SAMD9, SAMD9L, SAR1B, SASS6, SCAPER, SCD, SCFD1, SCML2, SCRN3, SCUBE2, SDK1, SEC62, SELENOP, SEMA3C, SEMA5B, SERINC5, SERPINF1, SERPINI1, SETDB2, SFRP1, SFRP4, SGIP1, SGK1, SGMS2, SH2D3C, SH3D19, SH3KBP1, SH3RF1, SHISA6, SIAE, SIMC1, SIPA1L1, SIPA1L2, SKIC8, SLC18A2, SLC18B1, SLC22A3, SLC24A3, SLC27A6, SLC30A4, SLC35F1, SLC38A11, SLC38A6, SLC39A10, SLC39A6, SLC7A3, SLC7A5, SLC7A8, SLF2, SLIT2, SLIT3, SLITRK6, SMARCA2, SMARCB1, SMIM20, SMOC2, SMPDL3A, SNCAIP, SNRPN, SNX16, SNX2, SNX7, SORT1, SPARCL1, SPART, SPATA7, SPATS2L, SPDL1, SPEF2, SPTLC1, SRBD1, SRXN1, SSPN, SSX2IP, ST3GAL5, ST6GALNAC2, ST6GALNAC3, STARD4, STC1, STC2, STMN2, STN1, STOM, STX7, STX8, SULF1, SULF2, SULT1C4, SUSD2, SYCP2, SYT1, SYTL4, TAF7L, TAGLN2, TANC1, TBC1D19, TBC1D8B, TCAF1, TCEAL7, TCEAL8, TCF12, TCIM, TDO2, TESC, TGDS, TGFB2, THAP6, THBS1, THBS4, THNSL1, THOC7, THSD7B, THY1, TIGD2, TINAGL1, TLK1, TLL1, TMCO1, TMEFF1, TMEM106B, TMEM117, TMEM126B, TMEM132B, TMEM132C, TMEM135, TMEM144, TMEM161B, TMEM165, TMEM167A, TMEM196, TMEM203, TMEM216, TMEM230, TMEM254, TMEM260, TMEM45A, TMEM60, TMEM74B, TMEM9B, TMT1A, TMTC1, TNFAIP6, TNFRSF21, TNFSF15, TNS1, TOX, TPD52, TRIB2, TRIP11, TRPC6, TSHZ3, TSLIG1, TSPAN12, TSPAN6, TTC1, TTC14, TTC39C, TTK, TUBB2B, TUT4, TXNDC12, UBASH3B, UCHL1, UFL1, UFSP2, UGCG, UNC5B, USP54, UST, VAMP7, VBP1, VEGFC, VLDLR, VPS13A, WEE1, WLS, WNT2, WNT5A, WT1, XAF1, YAE1, YPEL2, ZBED11, ZBTB34, ZBTB41, ZC2HC1A, ZDHHC15, ZDHHC2, ZDHHC6, ZEB1, ZFAND1, ZNF175, ZNF260, ZNF277, ZNF280B, ZNF280C, ZNF302, ZNF404, ZNF521, ZNF583, ZNF587, ZNF596, ZNF730, ZNF780A
Column: supp_115.136010_biolreprod.115.136010-10.xls-Sheet1-Unnamed_0
Caption: Supplemental Data

Genes (457): ABCA6, ABCC4, ABCC9, ABL2, ABLIM1, ACBD5, ACOT13, ADAMTS4, ADAP2, ADCY4, ADGRF5, ADH5, ADPRM, AFAP1L2, AHNAK2, AJAP1, AKAP9, ALG5, ALG6, ALG8, ANGPT2, ANKH, ANKRA2, ANXA4, AOC3, APOOL, ARHGAP26, ARHGAP32, ARHGAP42, ARL6IP5, ARMC1, ARMH4, ARSJ, ARV1, ASF1A, ATP1B2, BATF3, BBS10, BCAM, BGN, BHLHE41, BHMT2, BMP8A, BNC2, BNIP3, C17orf75, C1QTNF7, C3orf70, CA4, CACHD1, CACYBP, CALB2, CARD16, CCDC3, CCDC66, CCDC90B, CCNG1, CDH2, CDH6, CDIN1, CEP15, CFAP68, CHMP2B, CHPT1, CLEC2B, CLIP4, CLMP, CMBL, CNTN1, COA6, COBLL1, COG6, COL21A1, COPZ2, COX16, COX4I2, COXFA4L2, CPE, CPED1, CPPED1, CPSF3, CREB3L1, CRIP1, CRIP2, CTBS, CTSK, CXCL2, CXCL8, CYGB, CYP4X1, DAB2, DCLK1, DCLK2, DCLK3, DDX60, DDX60L, DERA, DHRS7, DHX37, DIO2, DIXDC1, DKK1, DLC1, DNAAF2, DNAI3, DPM1, DPY19L4, DRAM1, DSEL, DTWD1, DTX4, EBF1, EDIL3, EFCAB7, EGFL6, EGFLAM, EIF2AK1, EIF4A2, EIF5AL1, ELOVL2, EMC2, EMC3, EPRS1, ERGIC2, ERMP1, ESAM, ESCO1, ESF1, ETAA1, ETS1, FAH, FAM114A1, FAM177A1, FAM229B, FAT4, FBN2, FERRY3, FGF7, FGF9, FIG4, FILIP1, FLT1, FNDC1, FOXK2, FOXS1, FRK, FRMD3, FRMD4B, FRRS1, FRZB, FUCA2, GAB1, GCC2, GET3, GJA1, GJA4, GJC1, GLT8D1, GLT8D2, GMFG, GNG11, GNPDA1, GNPDA2, GOLGA5, GOLPH3L, GPNMB, GPX8, GREB1L, GRIN3A, GSKIP, GUCY1A1, GUCY1A2, GUCY1B1, H2BC12, H3C11, H4C2, HAUS1, HEBP1, HEBP2, HECW1, HEY1, HEY2, HEYL, HIBCH, HPF1, HPS3, HRC, HTR1F, HTR2B, IFT25, IGIP, IL13RA1, IL13RA2, IL6R, ITGA7, ITGBL1, JAG1, JAZF1, JHY, JKAMP, JTB, KATNA1, KCNE4, KCNJ8, KCNK17, KCNMA1, KDELR3, KIAA0040, KIAA1143, KIFBP, KITLG, KLHDC10, KRT19, LAMA4, LCMT1, LCP1, LGALSL, LGI2, LGMN, LMBRD1, LOX, LPL, LRIF1, LRIG3, LRRC17, LRRC32, LRRC8B, LYPLAL1, MAGT1, MANEA, MCAM, MCUR1, MDH1, ME1, MED7, MEF2C, MFAP4, MIA3, MICU2, MINPP1, MMADHC, MME, MMP10, MMP3, MORN2, MRPL1, MRPL35, MSRB2, MTERF1, MYH11, MYOM2, NDRG2, NFASC, NFATC2, NGF, NID2, NIPAL2, NME5, NOL8, NOP53, NOTCH1, NOTCH3, NPC2, NR4A1, NR4A2, NRIP2, NT5E, NTPCR, NTRK2, NUCB2, NUFIP1, NUP37, NUPR1, OARD1, OAZ2, OLFM2, OLFML2A, OLFML2B, OR51E1, OR51E2, ORC3, ORC5, OXGR1, PALMD, PCDH1, PDE1A, PDE3A, PDE7B, PDGFC, PDGFD, PDGFRA, PDGFRB, PDPN, PELI1, PEX3, PFKFB3, PFN2, PI15, PID1, PIH1D2, PITPNC1, PKIG, PLAAT3, PLBD1, PLCXD3, PLGRKT, PLSCR4, PLXDC1, POLB, POLR1F, PPP1R14A, PRDX4, PRKG1, PRNP, PSD3, PTP4A3, PWWP3B, QPCT, RAB32, RAD50, RARS2, RASGEF1B, RASL11A, RBIS, RBM14, RBPMS2, REEP3, REN, RERG, RGCC, RGL3, RGS10, RGS16, RGS5, RGS7, RIDA, RNF152, RNF170, ROBO2, RPF1, RPGRIP1L, RRAD, RRAGB, RTCA, RWDD3, S100A3, S100A6, SAMD3, SAMD9, SAMD9L, SAR1B, SASS6, SCD, SCFD1, SEMA3C, SEMA5B, SERPINI1, SETDB2, SH2D3C, SH3D19, SIAE, SIPA1L1, SIPA1L2, SKIC8, SLC30A4, SLC35F1, SLC38A11, SLC38A6, SLIT2, SLIT3, SMARCB1, SMIM20, SMPDL3A, SNCAIP, SNRPN, SNX2, SNX7, SPART, SPDL1, SRXN1, SSX2IP, STARD4, STC1, STMN2, STN1, STOM, STX8, TAGLN2, TBC1D19, TCAF1, TCEAL7, TCEAL8, TCIM, TDO2, TESC, TGDS, THAP6, THBS4, THOC7, THSD7B, THY1, TIGD2, TINAGL1, TLK1, TMCO1, TMEM106B, TMEM117, TMEM126B, TMEM135, TMEM167A, TMEM203, TMEM216, TMEM230, TMEM45A, TMEM60, TMEM9B, TMTC1, TNFRSF21, TOX, TRIB2, TRIP11, TRPC6, TSLIG1, TSPAN12, TSPAN6, TTC1, TTC14, TTC39C, TUBB2B, TXNDC12, UCHL1, UFSP2, UGCG, UST, VAMP7, VBP1, VEGFC, VPS13A, WEE1, WNT2, WNT5A, YAE1, YPEL2, ZBED11, ZBTB34, ZDHHC2, ZNF175, ZNF260, ZNF280B, ZNF280C, ZNF302, ZNF404, ZNF521, ZNF583, ZNF587, ZNF596, ZNF780A
Column: supp_115.136010_biolreprod.115.136010-10.xls-Sheet1-Unnamed_5
Caption: Supplemental Data

Paper: PMC4939744
